Paper: PMC9639848
Source: Rummagene, which extracts columns of genes from supplementary tables. Genes are given as human symbols even where the study used another organism, and not in the table's order.

Column: v1.xml-Table_1-Unnamed_0
Genes (5): INTU, LEP, COMP, GAD1, NBAS
